Source: Rummagene, which extracts columns of genes from supplementary tables. Genes are given as human symbols even where the study used another organism, and not in the table's order.

Genes (10): ADORA2A AGT BMP2 CNR1 EDN1 ENPP1 HTR2B MAOB PDE5A PTGS1
Column: JDR2022-4808303.nxml--Gene
Caption: the nodes in the PPI network according to the topological analysis method with MCC (**Table 2**)  Top 10 hub genes according to the Matthews correlation coefficient (MCC)CNR1ADORA2AAGTPDE5AEDN1HTR2BPTGS1MAOBBMP2ENPP1

Paper: PMC9167086
